Source: Rummagene, which extracts columns of genes from supplementary tables. Genes are given as human symbols even where the study used another organism, and not in the table's order.

Genes (13): CASP3, CASP8, CASP9, ESR1, GSK3B, HMOX1, HSP90AB1, ICAM1, JUN, MAPK14, PGR, PPARG, PTGS2
Column: main.nxml--Pneumonia
Caption: value represents the high or low position occupied in the interaction of the targets. **Table 4**  The core targets of Weijing decoction anti-pulmonary diseasesTargetsJUNCASP3PPARGPTGS2ESR1CASP8MAPK14GSK3BPRKCANOS2Non-small cell lung cancerCDK2CASP9

Genes (13): CASP3, CASP8, CDK2, ESR1, GSK3B, HMOX1, ICAM1, JUN, MAPK14, NOS2, PPARG, PTGS2, TGFB1
Column: main.nxml--Chronic_obstructive_pulmonary_disease

Genes (12): CASP3, CASP8, CASP9, CDK2, ESR1, GSK3B, JUN, MAPK14, NOS2, PPARG, PRKCA, PTGS2
Column: main.nxml--Acute_lung_injury

Paper: PMC10160751
